Paper: PMC11172537
Gene lists read by software from the paper's tables and supplementary files (Rummagene). Names were converted to human gene symbols, whatever the organism studied; row order is not kept.

Column: ijms-25-05974.nxml-Table_2-Antibody
Genes (8): CD4 CD40 CD44 CD8A ITGAE MRC1 NT5E PTPRC
